Source: Rummagene, which extracts columns of genes from supplementary tables. Genes are given as human symbols even where the study used another organism, and not in the table's order.

Genes (19): PTGIS, PIGK, CLDN9, ENTPD3, NPR3, ADGRL4, IFNA4, KRT35, GPR176, TACR3, TRIM44, PPIAL4A, LIN7B, PANX2, SLC6A3, PCDHAC1, SELENOI, RAD51, AVL9
Column: OS-15-1333-s001.docx-0-Down-regulation
Caption: and 29 were down‐regulated in OP samples compared with controls (Additional file 2: Table **S2**)  Table S2. Differentially expressed genes  Click here for additional data file

Genes (115): AICDA, CEP78, SLC25A15, OTUB2, SERPINB5, SORCS3, FBXW12, PELO, MTBP, CALML3, SLC6A18, SALL1, SH2D1A, CACNA1A, ADGRA3, SP4, TMED5, SPEF2, OR8D2, AKR1C3, PLA2G4C, CD24, ZNF439, NSG2, MAN1A2, IRAK2, RHBDL2, OR6B1, NCR1, RHOH, SPATA46, RTN4RL1, SCART1, CEACAM8, MEIOC, LTAP1, IL32, ZNF717, ZIM3, SYNPR, VWC2, NUP62CL, NAP1L3, CHI3L1, BAG2, KAT6B, LDHAL6B, NFIX, ARMCX4, CST7, DNHD1, XG, WNT5A, KBTBD6, PLTP, IL18RAP, PHLDB2, AKT2, OLFM4, CDK18, IAPP, TCIM, ZNF709, CARMIL2, INTS7, DNAJC17, NLRP2, CTSW, MME, KLRC3, ZNF442, LRAT, RRP15, LRRC8E, LY9, DEFA4, CCR5, NEK5, GZMH, REG1A, CEP41, GPRASP1, ELAPOR1, ALDH5A1, CSN3, KLRF1, CELSR1, NYAP2, BRIP1, ZNF460, GLRA3, CD96, TECTA, SLC14A1, LRATD2, TPM1, PP2D1, AZU1, SLFN13, SLC4A4, KIAA1549L, ATP5F1D, B3GALNT1, OLFM1, HSPA4L, ZFP69B, GNG2, CD200, SBK1, IVL, ZNF492, KIF21A, ZNF713, COL1A1, RRAS2
Column: OS-15-1333-s001.docx-0-Up-regulation
Caption: and 29 were down‐regulated in OP samples compared with controls (Additional file 2: Table **S2**)  Table S2. Differentially expressed genes  Click here for additional data file

Paper: PMC10157711
